Source: Rummagene, which extracts columns of genes from supplementary tables. Genes are given as human symbols even where the study used another organism, and not in the table's order.

Genes (12): HOXC13, PTK2B, ZNF217, PRKACA, CHEK1, CTNNBIP1, DCLK1, ABL1, EIF4E, KDM5B, E2F7, CCND1
Column: 18_2018_Article_2971.nxml--Target
Caption: downregulation contributes to tumor initiation or aggressive behavior. We summarize the findings in Table **1**  Tumor suppressor roles of miR-424(322)/503DCLK1CDC25A, CCNE1, BCL-2, IGF1RPYK2KDM5BCHK1CCND1HOXC13PRKACABCR-ABLICATFGF2, VEGF-AEIF4ECyclin D3, E2F3PI3K p85, IKK-βPD-L1, CD80ZNF217E2F7

Paper: PMC6394552
